Source: Rummagene, which extracts columns of genes from supplementary tables. Genes are given as human symbols even where the study used another organism, and not in the table's order.

Genes (15): MYRF, ESRRG, DDIT3, JUN, MSC, EBF1, IRF6, HMX3, BARX1, HOXC4, ILF2, SHOX2, GCM1, SIX1, SIX2
Column: 12916_2024_3791_MOESM4_ESM.xlsx-Sheet_1-TF

Genes (6): PLP1, FMO2, CELF2, SBF2, TIMP1, HEYL
Column: 12916_2024_3791_MOESM5_ESM.pdf-6-Unnamed_2; 12916_2024_3791_MOESM5_ESM.pdf-24-Unnamed_2

Genes (25): PCOLCE2, CA3, SFRP2, ADH1B, FMOD, PRELP, FOSB, ACTA2, ASPN, JUNB, MFAP5, GSN, NR4A1, MYL7, DES, MYL9, NR4A2, EFEMP1, EGR1, CCDC80, MYH11, COMP, APOE, GGT5, PI16
Column: 12916_2024_3791_MOESM6_ESM.xlsx-Sheet_1-Target_Genes

Genes (100): ZNF362, SOX5, SOX9, SOX8, CREB1, CREM, BCL3, FOXO3, STAT1, HOXB9, POLR2A, GTF3A, FOXP2, NR1H3, KLF15, MEF2C, IRF1, KLF6, JUN, EGR1, PITX1, IRF7, NFKB1, CEBPG, SREBF2, OSR2, SRF, DBP, MAZ, EGR3, NR2C2, MAF, JUND, PBX1, TEAD3, STAT2, HLF, ZMIZ1, GTF2B, MAX, TRIM28, CREB3L1, LEF1, NFIL3, YY1, SP3, KLF16, NR3C1, CEBPB, FOSB, ATF4, XBP1, MYC, TCF21, MAFF, IRF2, KLF4, ELF2, JDP2, SOX4, ESRRA, TGIF1, BHLHE40, KLF5, MXI1, FOXN3, SOX10, IRF9, KLF2, CREB3L2, NFKB2, ZEB1, E2F4, MTHFD1, REL, KLF3, ETS2, NFYB, FOS, FOSL2, KLF7, TEAD2, MSX1, CREB5, ZBTB7A, RUNX2, SREBF1, EGR2, JUNB, NELFE, SOX6, TAF1, GLIS2, CEBPD, RARG, MYF6, ATF3, SMARCA4, TEF, RAD21
Column: 12916_2024_3791_MOESM6_ESM.xlsx-Sheet_1-TF

Genes (971): RRAS2, MT-CO3, DACH1, APBB2, NFE2L2, LRP12, CH25H, ST3GAL6, CDK1, F2RL1, GPNMB, CHMP1B, IFI16, NHSL2, NUDT10, SEZ6L2, NAPRT, NFKBIZ, FAM135B, C6orf62, SCT, TSPAN13, SHISA3, MNS1, GLDN, SEMA5A, CD109, DNM1, FOXP1, SELENOP, S100A1, CSDC2, EVC, MCF2L2, ATRNL1, PIBF1, PGF, ITPRIP, SCG5, LRRC2, PDK4, IP6K3, WWTR1, FREM1, SESN3, RPLP2, PCDHGA9, NRN1, TBX20, BRD7, MBTD1, DUSP1, LTBP4, NAALAD2, RAMP3, PTGDR, WIF1, TRIL, SMIM41, RASSF9, SLC71A2, LRRN3, RASAL2, TCAP, SNCA, FAM169A, DDAH1, CTHRC1, SYDE2, EAF2, KCNMA1, POFUT4, PRKCB, WNT5B, PCDHGB6, ATP1B2, RTN1, TIMP1, NGEF, CHSY1, ECHDC2, RGPD5, VMA21, H2BC5, ACAP3, LAMA1, MAP3K1, CRACD, DCBLD1, PLPPR4, RHAG, SNED1, XPR1, CYP1B1, SEMA3A, SUDS3, NWD1, PRICKLE1, ACVR1, SYNJ2, CNGA1, FAM161B, ABCC4, THSD7B, FAM47E, FZD10, COL4A2, TSPAN33, CHRNA3, SLPI, FBXO2, AXIN2, OAS2, CIMAP1B, H2AC25, PCSK2, CRCP, LRIG1, C17orf67, STXBP5L, SULT1A1, TSPAN8, RNF157, RGS2, MOXD1, PAQR6, VDR, SPECC1L, RGR, BOD1L1, NET1, RAB38, ADARB2, BATF, DEPTOR, ADCYAP1R1, ITGA10, TEX11, WWC1, ENPP5, IGFBP3, COL4A3, PAK1, MYOT, SLC26A7, RUNX2, SCN2A, TBX18, FKBP11, NPNT, FNDC5, VEGFC, PRKRIP1, LZTS1, CDH6, COL13A1, CYTL1, CCDC152, IL17RD, HAPLN1, RPSA, GMNN, SAFB, IFITM1, OAS1, SLC35A1, RNF212, FRMD3, P2RX6, SSC5D, COCH, B3GNT7, PIF1, BEX4, CCDC3, NAV2, MLLT11, EPB41L3, CAPZA1, ARL6IP6, RRAGD, BRD1, TRIM59, RND2, PSORS1C1, WBP1L, WASF1, CCDC125, ABCA5, PCBP1, CDKN2A, FOXL1, GSTM5, CXCR4, RPLP0, URI1, DOCK3, S100A8, PARP9, CHST11, NPIPA3, AQP1, TMEM132E, CABP7, RYR3, RGS5, GJA1, PLA2G2A, PGAP1, TGIF1, SLC38A2, TNFSF10, PODNL1, H2AC20, TIAM2, EDA2R, DGKI, LRATD2, VIT, ATXN1, ANTXR1, FLVCR2, GLI3, LNP1, STT3A, STK17A, LRRIQ1, MT-ND3, TP53I11, CAPG, BMP2, PRPS2, SPART, CTSW, TPT1, PHEX, PPP1R17, NEO1, GRIA4, IGFLR1, KATNIP, CCDC112, PDGFRB, ADGRE5, NSUN7, TIMP3, SMOX, UBA52, FBLN7, HNRNPH1, TPX2, GPD1, PCOLCE, FGFBP2, RALGPS2, GOLT1B, SGCG, GCC2, TUT4, SYCE1L, CYP46A1, TPRG1L, GUCY1A1, C1S, SPINK2, GPT2, SPTSSA, SLC16A4, RAMP1, ATP2C2, C1orf54, ACIN1, FNBP1L, MAT2B, NUDT4, LEF1, RBMS1, EPHA2, CCDC160, RPS6, FAM181B, DEFB1, TMC6, ADGRD2, SULF1, ARHGAP10, CALCRL, SFRP5, LDLR, KIAA0040, APOLD1, TRMT6, NOSTRIN, VTN, ANKRD45, KLF9, ADAM33, DYNC1I1, DDR1, REPS2, AMER2, TSHZ1, PREX1, ICE1, ENPP4, SH3BP4, HSPA13, TLCD4, INHBA, ADARB1, SLC35G1, GAS1, SSR1, ZFP36L1, TMEM91, SAR1A, LY96, RPL37A, SLC22A23, JDP2, IRX2, CPNE8, RGS22, EPN2, UBE2W, WT1, SAMHD1, FBF1, FBXO17, DRC11, BEX2, CKMT2, COL8A1, RPL23A, BMPER, SEMA4A, C5orf58, DDIT4, MAMLD1, SAMD12, TLN2, PLAT, GNB4, SMG6, ARMC9, ALDH1A3, SRGAP2C, STAT1, HS2ST1, ZNF581, PDIA2, TRIM73, SLC17A5, GSG1L, NDC80, PSRC1, NLRC5, AMMECR1, IRS2, MTCL3, SOCS2, HMGCLL1, IRF2BPL, GAP43, SAMD15, GP1BB, RIMS3, VSTM4, RTL6, MEST, PDE4D, SOX9, ZMAT3, CALHM6, TPP1, CHAD, FAM184A, CTSK, TM7SF2, ADGRF5, NR1H3, AFAP1L2, GADD45G, TWSG1, SOCS5, SRGN, STC2, LTBP2, EID3, CDH19, MYH14, EXPH5, AOC3, ZNF853, CILP, BOK, TPST2, PAPSS2, DGCR6, CDK11B, NEDD9, GFAP, POLG2, CNTNAP1, CFH, GRIN2C, RIPK4, FYN, MELTF, TRIM13, ECE2, C2, AP2A2, APOC1, UGCG, FHOD3, LOXL2, CA2, H4C8, THRA, TPPP, UBN1, BMP8B, IFITM3, RPL23, TP53INP1, ASPN, NEGR1, SYNM, FAM167A, CCN4, SCRN1, KIF5A, ZBED3, RPL7, KIAA1614, SMAGP, FILIP1L, MT-ND1, WNT4, CRHBP, CSRNP3, REXO4, CMKLR1, CYYR1, LDB2, BMP8A, HTRA1, LURAP1L, KLF6, CADM3, DAZAP2, CNKSR3, LMTK3, ABCF1, PRPF6, PLPP3, GUCY1A2, CXCL9, ZFAND4, MATCAP1, EPB41L4B, TCEAL5, HOPX, JHY, CTPS1, EIF2S3, HTR2B, IFITM10, LRRC75A, GASK1B, CDH11, CAPS, SGIP1, TMEM181, CHADL, JAK3, SUPT16H, KLHL4, OXA1L, RPS18, ARHGAP28, AQP4, CCL20, C1R, TSPAN18, C2orf69, IDS, VWA5B2, ARL4C, RABEP1, EGR1, USP44, TIAM1, INKA2, EFNB3, DDX51, CD34, TPBG, CHD5, RPS19, AKAP19, DNAH5, HERC5, BCAT1, ARAP2, ZNF880, ASTN1, RAB11FIP4, PWWP3B, PDPN, C6, DST, KATNAL2, NAP1L4, FGF2, PRKCH, BRINP1, A1BG, CTBP1, LRRC4B, LCNL1, H1-4, RAB37, RPL13, EVA1A, HAND2, NUDT5, HPR, THSD4, PODN, SLC17A9, IFITM2, KLF13, STK33, CADM4, SRGAP2B, NUDT14, XKR4, PRKG2, CLU, SLC2A3, ERBB4, JAM2, LRRC8D, SMIM3, PALM, FZD8, EIF3E, NPY1R, GSX2, DEPP1, MCOLN3, ABL2, ATP5PB, GALNT1, ITGA2, BEND7, PC, TSLIG3A, BDP1, COL6A6, PLXDC2, SPEG, PCSK1N, BMX, GPRC5C, PGM5, SOX10, NKD1, NR2F1, ZNF606, RIN2, RPL17, PNMA8B, SMC4, SERPINA3, GATA5, RASGEF1B, ERICH1, CARD19, GPSM1, RPL28, PWWP3A, IL18BP, SLC25A29, TCHP, PDZRN4, LDLRAD3, KIF1A, ADRB1, THBS1, CPAMD8, TMEM120A, FAS, GTF3C2, SLC30A7, CISD1, RAB6B, CD68, CPEB2, MAP7D1, NOD1, GPC6, KIAA0232, B2M, SFRP2, ARK2C, SORCS1, SLITRK5, NIPAL1, TNFAIP3, ADAMTS19, BGN, MT-ND4, SLC25A43, PLEKHA2, EPB41L2, RPS17, RPS5, IGSF10, PPP1R13B, TNNT2, MFSD2A, APOD, LRRC32, STAT2, TMEM100, MT-ATP6, PRP4K, ADA, VPS4B, SALL1, RPL21, RAB31, CTNNB1, CNR1, VASH2, SUGCT, VMP1, NPC2, IFI44, B4GALNT4, TUBA1C, BEX1, SCN2B, CYB5R2, SLC44A5, EDEM1, RPS11, PCDHGA3, SELENON, FOXC2, HSF4, CEMIP, FOXD2, BRD8, ABCA1, PCDHB7, CACNA2D3, STEAP1, TCEAL7, SORL1, RPP38, MFAP3L, PRCD, AIF1L, FOSL2, TTC27, CDC14B, ADGRB2, C1QB, MACROD2, ANKRD10, GALNT15, IFI6, MYO18A, PPP2R2D, HGF, CNTN1, SH2B3, FAM180A, INSYN2B, ACSM5, SMDT1, IRF2BP2, PPP1R1B, TM4SF1, PEBP4, QPRT, RPL27A, CHSY3, IGFBP4, EVI2A, HES1, TSHZ3, PHACTR3, WNK3, PELI2, GLIPR1L2, SELENOF, STARD4, LGALS9, ANO1, MAMDC2, SLC6A6, PCP4, BCL7A, DES, CDC50B, COL9A1, BCL2L11, CLSTN2, PLCB4, COL4A1, ERC1, RNF8, AXL, S100A9, GSTT2B, FBN2, ZNF257, ATP1A2, CCDC102B, GGT5, JAKMIP2, GIT2, SRPX2, MILR1, OGFRL1, PURG, ACP5, MT-CO1, RCAN2, RPLP1, CABLES1, GPX3, GOLGB1, RRBP1, CHST9, RCSD1, TCEAL6, ERAP2, ENPP2, PDCD11, SPTBN4, GOLGA8B, HRC, AGTR2, GLIS3, PARM1, H2BC9, KCNE5, NTM, ATXN7L3B, SLC14A1, NEURL1B, RIMS4, P2RX1, USP12, COL4A5, LAMC3, COL9A2, SMIM30, KCNG1, EFCAB13, AHR, CCDC181, B4GALT1, ASS1, PCDHGB2, PLEKHG1, NPTX2, RGS4, SLC39A11, MAP6, SLC1A7, CCDC137, ITGA7, TSC22D1, SLC15A2, ATOH8, CNN2, PCDHGA5, ENTPD2, ALPK3, NCKAP5, CRYM, CCDC141, COL11A2, ACKR1, ITIH5, TTN, EPS8, RUNX1, THBS3, RRAD, SORBS3, CCL26, MTURN, NNMT, DNER, ACADL, PCDHGA12, ADRA2C, PHLDA1, SLIT2, ABAT, CAMK1D, SEC22B, DSE, NEDD4L, NDP, CASKIN1, FCGR3A, CTDSP2, VGLL3, AFDN, GRIP1, BCAR3, ABCA8, NPTN, SHC1, SMPDL3A, C11orf98, MMP28, LAMP5, BEND5, THBS2, KCNJ12, ZNF337, LSMEM1, COL12A1, COL3A1, KIF5C, CFAP263, ANOS1, CTSC, SERINC1, FMO3, MT-CYB, ERBB3, CDHR1, TRABD2B, DENND2A, PRTFDC1, ARHGAP21, CDC42SE2, LOX, DPEP1, RPS14, GLCE, TFPI, RIMKLB, TUBB4A, SUSD6, BTBD3, GOLGA8A, LGI4, HSPA1B, ST7, CRNKL1, TSPAN12, DISP1, GPR27, ARHGAP22, SUMO3, PLPP1, DKK2, NRXN1, SLC16A10, ISG15, KSR1, F2RL2, GLMP, FLI1, MT-ND2, EMCN, SERPINB9, RADX, FHIT, ENTPD1, AEBP1, TRAPPC10, SFRP1, TLN1, INPP1, CMTM5, ANO5, THAP12, NOX4, ARHGAP1, INTS6, KCND3, TRAM2, BTBD19, KLHL35, GRIK3, RPS16, MT-CO2, ZFHX4, AGT, MAPT, INO80, MYO7A, STEAP2, TNC, CRABP1, QPCT, CCL18, BACC1, PLCE1, RPL13A, SLC43A2, C1orf56, C5orf63, POSTN, ARHGEF4, KIF22, MX2, CFAP221, RIC3, CREB3L2, OSMR, CDKN2C, HERC2, PTGDS, FRRS1L, CDKN2B, CD38, ZFYVE9, CTSO, IL1RAP, STRA6, C8orf34, S100B, SDK2, SLITRK4, IFI44L, MANEA, KDR, PAXBP1, EGLN3, CCDC158, PUM3, AQP7, SLC6A4, NT5E, CEP290, ANGPTL7, FHL2, PRG4, ISYNA1, BST1, AFG3L2, TAMALIN, CPEB3, F2R, PLCH1, GALNT5, NPB, COL4A4, KRT8, ANKAR, ARFGEF3, SPMIP5, PCBP2, MAP2K6, ITGAV, GATA3, TRIOBP
Column: 12916_2024_3791_MOESM7_ESM.xlsx-pvalueLE0_05-gene

Genes (56): HGF, LURAP1L, CTSC, ARFGEF3, CNTN1, SYNM, LAMP5, CAPG, GLDN, TNFSF10, LRRC75A, GATA3, DNER, PWWP3B, CXCL9, MAPT, SUGCT, CALCRL, IFITM1, ADRA2C, TSPAN18, ENPP5, CABP7, NWD1, VASH2, PPP1R1B, VWA5B2, FHL2, STEAP1, NTM, CCL26, APOC1, ENPP2, LRRC2, SFRP1, STK33, GFAP, CACNA2D3, PARM1, CPAMD8, KIF1A, EMCN, CDKN2B, RIC3, LGALS9, WNK3, HMGCLL1, CDHR1, RUNX2, S100A1, SEMA3A, CDKN2C, GJA1, ALDH1A3, PRG4, TBX18
Column: 12916_2024_3791_MOESM7_ESM.xlsx-padjLT0_01-gene

Genes (9): PKNOX2, RARB, ONECUT2, BAD, HOXB3, MZF1, SOX15, SMAD6, HHAT
Column: 12916_2024_3791_MOESM9_ESM.xlsx-Sheet_1-TF

Genes (6): CDH1, BMPR2, ENG, SMAD6, SELP, SAR1B
Column: 12916_2024_3791_MOESM10_ESM.pdf-23-Unnamed_4

Genes (14): POSTN, LEPR, NSG1, COLEC11, PIK3R3, COL1A1, DCN, IGFBP3, COL1A2, LUM, CLDN5, APOE, A2M, FABP4
Column: 12916_2024_3791_MOESM11_ESM.xlsx-Sheet_1-Target_Genes

Genes (62): STAT1, SREBF1, NELFE, FOS, GABPA, RELA, WT1, ETS1, EGR1, TFAP4, FOXO3, CTCF, FOXC1, EGR3, NR3C1, ETV7, ELK4, ARNT, HOXD1, ETV1, BCLAF1, E2F6, TAF1, ELK3, ZNF263, KLF3, MAX, NFYB, JUNB, OTX1, MEF2C, SOX18, SRF, ZNF219, RARG, HSF4, MYC, REL, PML, RXRA, GATA2, NR2F1, KLF5, SMAD1, ERG, HCFC1, KMT2A, CREM, TCF7L2, ATF3, ETV3, MXI1, TEAD2, ELF1, FOSB, ZNF143, MYOD1, SMARCA4, BCL3, THAP1, EGR2, SP2
Column: 12916_2024_3791_MOESM11_ESM.xlsx-Sheet_1-TF

Genes (267): PMEPA1, SLCO2A1, SRRM2, C1QTNF2, MALL, IGFBP7, CCDC3, PTHLH, OSBPL1A, SLC40A1, UPF2, ARHGAP28, DPT, CRIM1, RPS17, ATF3, CELF4, PDGFB, GYPC, GMDS, TLR4, SORBS2, CFD, VWF, C11orf96, RLIG1, SON, OAF, THRA, LMCD1, ENG, BLCAP, PER3, STAB1, NRN1, SPRY1, PRPF6, CCND1, HSPA1A, CCL3L1, MRPS5, CLIC5, BCO2, TSHZ2, CPD, FHL1, SLC22A17, RASSF9, TGM2, MAPKAP1, PCSK7, EMCN, FAM107B, PIK3IP1, CLDN5, NUP160, CWF19L2, ACVR1, SRPX, SLCO4A1, KISS1, FKBP10, BMPER, FMO2, TTYH3, NFKBIA, IL33R, FGF12, SLC8A1, TMEM150C, EPB41L2, ACKR4, PTGS1, CDC37, CPNE2, CALHM2, IFI6, MYZAP, TUBA1A, DNAJC4, VWA1, RASSF4, TTF1, VANGL2, SERPINB9, ATP13A3, S100B, FILIP1L, NPAS2, CCND2, MFAP4, SOX7, SLC26A2, RGS16, AKR1B1, FAM43A, UPP1, PCDH7, MEF2C, SPINT2, NPC2, GIMAP7, GJA4, CAPZA1, THSD7A, GPBAR1, SLC41A3, CXCL2, MAFB, C1S, TUT4, COL3A1, MT2A, MT-CO3, COL4A1, GNAS, MXRA7, NDNF, PTGIS, WIPF3, SEMA3A, ST6GAL1, SIDT2, SPTY2D1, GASK1B, LRATD2, PCBP2, PDPN, CEMIP, PPFIBP1, PPP1R2, TCF21, FBN1, KDR, UACA, SLC6A6, DNASE1L3, ANGPTL4, OAZ1, CHSY1, BTG1, TPST2, HSPG2, AQP1, SLC6A4, MAF, PROCR, MTMR11, LSR, MPZL2, COL23A1, EDNRB, CTSK, MGLL, DST, LPAR6, PGAP1, ZFC3H1, MGST1, CDKN1C, NRP1, ETS1, AHI1, SGK1, CCNG1, METRN, LGALS3, A2M, TXNDC5, CYP1B1, HLA-DRB5, SYNGR2, C7, ADH1B, LEPR, IL32, IGF1, SLC38A1, NRP2, HOMER3, HECW2, TEK, VAT1L, TLN1, SMAD6, SFRP1, USP12, IFI44L, H4C3, UTRN, ANGPT2, RGCC, BOD1L1, GNS, SELL, POSTN, FRMD6, ERICH1, HIPK2, HSPD1, DAZAP2, IER2, GNG11, FBLN5, MARCKSL1, FMOD, FAM89A, WWTR1, PLA2G2A, SOCS2, PRP4K, RAPGEF5, RAB29, CREB3L2, RPL13A, NUCLEOLIN, KLF13, SEMA3F, TCN2, GADD45G, ERAP2, CITED4, TIMP3, BCR, OCIAD2, FILIP1, SMAD1, GDF7, MARCKS, IL1R1, RARRES2, CALCRL, BMP6, PLA2R1, SCD, ECRG4, RFC1, PTGDS, ANKRD36C, STMN1, TBC1D4, MYH10, VCAN, PNRC1, CEMIP2, TMEM132C, EDN1, OSMR, TPPP3, COL6A2, RPS20, PCDH17, NEGR1, CAVIN2, GMFG, TM4SF18, ZFPM1, LTBP4, DIPK2B, IGFBP2, AKR1C2, CITED2, PGP, CNN3, PRCP, CTSB, SULT1A1
Column: 12916_2024_3791_MOESM12_ESM.xlsx-pvalueLE0_05-gene

Genes (7): PLA2G2A, DIPK2B, RGCC, SLC6A4, GNG11, MGLL, PTGDS
Column: 12916_2024_3791_MOESM12_ESM.xlsx-padjLT0_01-gene

Genes (12): MAF, FOXG1, HOXA10, SOX7, MAFB, BCL11A, FOXO6, NFE2L1, PPARGC1A, ZNF787, LHX6, STAT4
Column: 12916_2024_3791_MOESM14_ESM.xlsx-Sheet_1-TF

Genes (494): NINJ2, OLFML2B, SCO2, CD53, ZFP36L1, PRKCE, THRA, CCDC186, FCHSD2, MYO1G, DOCK4, RNASE2, EGFL7, CTNNBIP1, ACTN2, RPP25, GK, TMEM33, ADAMTS2, CCDC152, PLEKHO1, PLXDC1, ADA2, PLXDC2, SLC39A10, MT-CO3, KRT10, DAAM1, IFITM2, CPEB3, C3, CD163L1, MGST1, FAM228B, MRNIP, WDR74, CYP27A1, PDLIM7, NCEH1, TRAPPC10, CDK11B, KIFC3, HLA-A, TENT4B, SLC36A1, PAPSS2, OGFRL1, TBC1D15, SCN9A, SEPTIN11, RPS6KA2, HS3ST1, SDC4, SOAT1, GPATCH11, OLR1, CD52, PCM1, CTSB, SAT1, MCUR1, ATP6V1B2, PDK4, NR1H3, PCBP2, OAS3, MICAL1, SULT1A1, PGD, CTSS, CMTM6, FCGR3A, MT-CO2, FGD4, MGAT4A, TRIM22, CD109, SON, GLUL, SLC16A10, SLC27A3, BCAR3, GNG11, LY96, C1orf56, NDUFAF8, INO80, CYB5D1, NPC1, TMEM170B, WBP1L, H1-4, STMN1, KLRC4, ENG, SLC16A6, RPL39L, HPGDS, ELL2, KIF16B, TSPOAP1, NSRP1, TAF4, EPHB2, ERGIC3, CRYBG1, TMEM37, SNTB1, FOSB, FNBP4, PSIP1, ANPEP, C5AR2, BDP1, PRPF6, DAB2, FN1, SRP68, FCGR3B, TSTD1, GCHFR, HDAC9, ASGR1, MYLIP, FAM110B, SLC16A3, IGSF10, WTAP, RABEP1, AFG3L2, GEM, ZNF354B, LGALS3BP, FGFR1, RPL13A, SORL1, SELENOI, KLHL15, OAS2, GLDN, TBC1D2, P2RY12, RPS11, FDX1, NPL, ARHGAP6, HMOX1, CC2D2A, NFAM1, ELAC2, ECI2, TREM2, MLKL, SAFB, ARL14EP, TUT4, ZSCAN18, SERINC5, ZNF880, GRN, RERE, CCDC136, ST18, SGPL1, PPP1CB, H4C3, INSIG1, PLXNC1, PLTP, FPR1, FAH, LSMEM1, NPTX2, ANKH, TNIP3, CXCL16, CDC42EP2, LARP7, RNF19B, TAP1, SRGN, LRG1, IFIT2, FCGR1A, SERPINB2, NBL1, PLXNA2, CCDC141, FTH1, PPP1CA, PPP2R5C, MSR1, PCLAF, FCER2, ITM2C, SPG21, RNF169, HAVCR2, BCL6, HOMER3, SPATS2L, BATF3, IFI30, EIF5B, DNASE2, CAPG, ASAH1, ZNF789, PDPN, SLCO4A1, RPS17, IFIT1, STAT1, UFSP2, MAP7D3, TENT5C, CCND1, HES1, EGR1, FAM204A, ARL5B, PURA, CITED4, SPP1, FPR2, CNIH1, TIMP1, AURKB, TERF2, TFRC, NAV2, RSAD2, LIMCH1, CASK, PLA2G2A, URI1, TRMT10C, H2AC20, CCR2, FKBP4, OTULIN, HIPK2, HS2ST1, SNX27, LTC4S, HBEGF, TPPP, CHST15, AP2A2, MPHOSPH8, CLEC7A, PDCD11, EDEM1, NUCLEOLIN, LUZP1, TDRD1, PSAP, SRRD, CHMP1B, NUDC, SMPDL3A, C1QB, ITPR1, SH3YL1, PLEKHG2, TRIM69, C6orf62, KLRK1, EPN2, EIF4G3, GRINA, CNST, PAXBP1, FURIN, CENPM, RASSF2, BLTP3A, ZNF208, PTK2B, CTNNB1, SUDS3, SEMA3C, PAPSS1, GPR12, IFI6, PIM1, ZNF326, ZDHHC1, NR4A2, ARC, TSC22D1, LITAF, ASAP2, IFT74, ADGRE2, LAG3, MX1, PCBP1, VMP1, SESTD1, FERMT2, WASHC2A, SSR1, PRDX3, REXO4, SLC25A33, MRM2, MT-CO1, SERPINB9, CYRIA, FEZ1, NECTIN2, GNAQ, CRNKL1, SLC35B2, SATB1, HEXD, IRS2, TTC4, GCH1, CNGA1, AFDN, WIPI1, JPT1, TCN2, LYL1, HYI, CNN2, ACKR3, TPM1, STUB1, SLC6A6, USP12, ZDHHC20, SLC2A3, FLNB, GBP1, FOSL2, B2M, GLMP, ACSL1, RIOK2, PIK3IP1, HLA-DQB2, BOD1L1, MS4A4E, GARRE1, CCL20, MPHOSPH10, SLC39A8, NCOA7, SFT2D2, SLC2A6, SLC2A4RG, KCNQ3, TMIGD3, CAPZA1, PPIF, NFKBIZ, ZNF43, IFI44L, LRRC75A, LYZ, ANXA6, KYNU, RDH10, GIMAP2, AFF3, LAPTM5, PDCD7, XPC, TP53I13, CLEC3B, PGP, BRD1, P2RY14, THBS1, RRBP1, RAD51AP1, GAMT, CCL18, NR4A1, PPFIBP1, TTN, TPST1, MUC12, RYR1, CCL2, NEMP1, SNW1, NKAPL, GNA13, SOD2, GPNMB, CAST, UPF2, GCNT1, CFD, TSPAN33, TFPI, ACOD1, CCN3, ETS1, GCC2, GGCX, CDK1, MT-ND4, GNAS, ZCCHC9, SLC11A1, ERCC5, TMED8, STK17A, LGALS9, CREM, GOLGB1, RGCC, B3GNT7, DHX16, SH3PXD2B, CPEB2, LILRA5, CTSL, OFD1, VIL1, LIMS1, LIPA, ICE1, PRP4K, SIPA1L2, NAP1L1, MPV17L2, RNF144B, HSPA13, MAP2K1, TUBB6, ZC3H7A, TMEM191B, FXYD6, ZFX, FILIP1L, CREBL2, GASK1B, CADM1, SERPINA3, BRD9, CALM2, GOLGA4, ATP5PB, WIPF1, PTMS, PLSCR1, ACP5, DPYSL3, EFNA2, NONO, ODC1, ARHGAP22, TPPP3, TTYH3, PIBF1, DBP, SDS, PPP1R14B, SLAMF1, CD300E, IL2RG, H1-3, NPDC1, SLC17A5, PHF5A, ISG15, EIF2S3, SPOPL, HLA-DRB5, SLC38A2, CYP20A1, ICAM4, AKAP7, SLC71A2, SLAMF7, WDR70, INKA2, FAM120A, SDC2, CMPK2, ACOT7, ARRDC3, MT-ATP6, ADAM8, GCSH, PLEKHG5, SCD, PACSIN2
Column: 12916_2024_3791_MOESM16_ESM.xlsx-pvalueLE0_05-gene

Paper: PMC11662534 (part 3 of 4)
